Paper: PMC11294209
Gene lists read by software from the paper's tables and supplementary files (Rummagene). Names were converted to human gene symbols, whatever the organism studied; row order is not kept.

Column: fcell-12-1348707.nxml-TABLE_1-MUFA_enriched_proteins_in_A549_lung_cells
Genes (122): ADSL, AFG2B, AKR1C2, ALDOA, ANP32A, ANP32B, APIP, APRT, ARIH2, BLVRB, CACYBP, CASP3, CKS1B, CNDP2, CNN2, COMMD7, CTPS1, DCUN1D1, DIAPH2, DRAP1, EEF2, EIF5A, ERCC1, FABP5, FAH, FAM50A, FBXL18, FBXO22, GBE1, GDI2, GGA3, GNPNAT1, GPI, GSTO1, HMGB1, HMGB3, HPRT1, HSP90AA1, IAH1, ILKAP, JPT2, KYNU, LASP1, LPP, LTA4H, MAP4K5, MAPK8, MAT2A, MDH1, MYH16, MYH9, MYL12B, NACA, NANS, NARS1, NECAP2, NUCKS1, PAPSS1, PCBD1, PCNA, PEBP1, PFN1, PGAM1, PGD, PLIN3, PNP, PPP1R14B, PRDX6, PRPS1, PSAT1, PSME2, PSME3IP1, PSMG1, PSMG2, PTGES3, PTMS, PTPA, RAN, RANBP1, RGS10, RNASEH2B, RNF214, RPA3, SAE1, SAR1A, SNF8, SNX6, SRP19, STMN1, SUB1, SUMO2, TAGLN2, TAGLN3, TALDO1, TARS1, TBCB, THOP1, THUMPD1, TIGAR, TKT, TMA7, TRAFD1, TTC5, TUBAL3, TUBB4A, TUBB4B, TUBB6, TXN, TXNDC9, UBA2, UBE2D3, UBE2G1, UBE2K, UBE2L3, UBE2N, UBE2Q1, UBE2R2, UGDH, XPO6, YARS1, ZC2HC1A, ZFYVE19
